Paper: PMC13721540
Source: Rummagene, which extracts columns of genes from supplementary tables. Genes are given as human symbols even where the study used another organism, and not in the table's order.

Column: 13033_2026_724_MOESM4_ESM.docx-1-Criterion
Genes (8): C12orf57 C2 C3 C4A C5 C6 C7 C9
